Paper: PMC6296515
Source: Rummagene, which extracts columns of genes from supplementary tables. Genes are given as human symbols even where the study used another organism, and not in the table's order.

Column: pone.0208756.s012.xlsx-GENEEXPRESSIONDATASupplementary-Unnamed_2; pone.0208756.s012.xlsx-GENEEXPRESSIONDATASupplementary-Unnamed_10; pone.0208756.s012.xlsx-GENEEXPRESSIONDATASupplementary-Unnamed_18; pone.0208756.s012.xlsx-GENEEXPRESSIONDATASupplementary-Unnamed_26; pone.0208756.s012.xlsx-GENEEXPRESSIONDATASupplementary-Unnamed_34
Caption: **S1 File**  Expression Level of RARRES1 and fatty acid metabolism genes in common solid tumors.Genes important in fatty acid metabolism pathway were further assessed for co-expression with RARRES1 with respect to cancer subtypes (e.g. ER+ vs ER-) via correlation coefficients. Within the cancers selected, individual datasets were chosen given their large sample sizes and subtype analyses. Thus, the The Cancer Genome Atlas (TCGA) Breast Cancer, TCGA Colorectal Cancer, and Grasso Prostate datasets were selected. The Grasso Prostate dataset was also uniquely selected for its metastatic vs. primary analysis [23]. For the TCGA Breast Cancer dataset, subtype analysis was stratified into ER+ vs. ER- status; PR+ vs. PR- status and Triple Negative (PR-, HER2- & ER-) vs. non-Triple Negative [24]. Metastatic vs. primary site analysis was performed in the Grasso Prostate dataset. All colorectal cancer types (rectal mucinous adenocarcinoma, colonadenocarcinoma, rectal adenocarcinoma, colon mucinous adenocarcinoma and cecum adenocarcinoma) identified in the TCGA dataset were also analyzed in comparison to their respective normal samples. Selected genes included the following: PPARG, PPARA, PPARGC1A, SREBF1, FASN, SCD1 and CPT1A. Gene rank, p-value, t-test, q-test and fold change are included in the analysis.(XLSX)  Click here for additional data file
Genes (7): PPARGC1A, RARRES1, SREBF1, FASN, SCD, PPARA, CPT1A
